Paper: PMC13785082
Source: Rummagene, which extracts columns of genes from supplementary tables. Genes are given as human symbols even where the study used another organism, and not in the table's order.

Column: v1.xml-Table_2-DEPs
Genes (13): CCL8 IL6 CCL4 TNFSF11 IL12B LTA SIRT2 IL10 KITLG CXCL11 TNF CXCL10 CCL3

Column: Table1.docx-2-Analyte
Genes (6): IL12B IL6 CXCL10 CXCL11 SIRT2 IL10
